Gene lists read by software from the paper's tables and supplementary files (Rummagene). Names were converted to human gene symbols, whatever the organism studied; row order is not kept.

Genes (13): COL1A1 COL3A1 FN1 GAPDH IFIT1 IFIT3 IL6 MMP1 MMP3 MX1 MX2 STAT1 TGM2
Column: DataSheet1.pdf-1-Gene

Paper: PMC12611794
